Paper: PMC11302603
Source: Rummagene, which extracts columns of genes from supplementary tables. Genes are given as human symbols even where the study used another organism, and not in the table's order.

Column: media-1.xlsx-S2-Unnamed_3
Genes (43): TPCN1, ZBTB7C, JAZF1, ERO1B, PCNX1, FERMT2, PSEN1, GLB1, WNT3, ACE, CR1, PLEKHA1, PLCG2, RABGAP1, ADAM10, SORL1, BIN1, SLC17A6, MS4A6A, WDR12, RAI14, RIN3, ABCA7, DMXL1, PILRA, AGTPBP1, ADD3, HUNK, ITPR2, PICALM, MICA, APOE, LMNTD1, IGH, NCK2, ABI3, UNC5CL, SPI1, DLGAP2, CLIC4, APP, CASP7, TMEM106B

Column: media-1.xlsx-S3-Unnamed_1
Genes (49): NTN3, CYB5D1, CSHL1, SCRT2, PCDHB13, PTGER1, AQP7, CLEC1A, ZGRF1, HOXB7, NT5DC3, ABI3BP, FAM227B, PPIG, SH3PXD2B, MROH2A, RGS12, SPHK1, ABCA7, ZNF530, DNAH14, GRAMD2A, PNKP, PCDHA8, RNF135, NR1H3, USP44, PPDPF, ZNF655, ZAN, NMRK2, TMEM168, RGL3, PPP1R16A, TOMM20L, ADGRG7, MYOM3, ANKRD30A, ZNF16, TMDD1, CCDC195, MEAK7, OR12D2, NEU4, ANO7, FAM174B, DHODH, RIGI, EFCC1

Column: media-1.xlsx-S8-Unnamed_1
Genes (29): MARK4, NDUFS3, BIN1, BLOC1S3, MS4A4A, PPP1R37, MS4A6A, MS4A4E, APOC4, NECTIN2, PILRA, BCAM, PICALM, CR1, NYAP1, TOMM40, GEMIN7, EXOC3L2, APOC1, RELB, ZCWPW1, CLPTM1, TRAPPC6A, BCL3, PTPMT1, NKPD1, CBLC, CR1L, APOE

Column: media-1.xlsx-S8-Unnamed_2
Genes (34): APOC2, CR1L, PPP1R37, APOC4, EXOC3L2, GEMIN7, PICALM, CBLC, APOC1, BIN1, AGBL2, MS4A2, CELF1, NKPD1, BLOC1S3, APOE, NECTIN2, TRAPPC6A, MS4A4A, RELB, CLPTM1, PTPMT1, CR1, MS4A4E, NUP160, BCL3, MS4A6A, FHIT, C1QTNF4, BCAM, MTCH2, TOMM40, NDUFS3, MARK4

Column: media-1.xlsx-S8-Unnamed_3
Genes (6): TEAD1, NECTIN2, ZNF280B, TOMM40, APOE, APOC1
